Source: Rummagene, which extracts columns of genes from supplementary tables. Genes are given as human symbols even where the study used another organism, and not in the table's order.

Genes (29): ATG12 PGAM5 RPS27A FUNDC1 MAP1LC3B MTERF3 ATG5 CSNK2A1 UBB TOMM70 TOMM40 MFN2 VDAC1 CSNK2B TOMM7 SQSTM1 UBA52 CSNK2A2 ULK1 TOMM6 TOMM22 TOMM5 UBC TOMM20 PINK1 MAP1LC3A SRC PRKN MFN1
Column: Table1.xlsx-Supplementary_data_1_-_MITOPHAG-REACTOME_MITOPHAGY

Genes (181): COL11A1 FHL1 PLA2G2A TPM4 PGF CSRP1 GUCY1A1 ABL2 P4HA3 OAZ2 PODN PPP1R14A MGST1 DIAPH3 LOX COL1A2 CTSK CCN1 FN1 COXFA4L2 PTGDS CYB5R3 EGR1 NR4A1 ABI3BP IGFBP6 GPX3 GEM APOD SOD2 CPXM1 TNFAIP6 ZFP36 GADD45B NUSAP1 FBLN1 C3 GSN PHLDA1 TMEM176B THBS1 CRIP1 COL12A1 RIN2 CDKN1A TMEM176A IGFBP7 SPHK1 SNAI2 SERPINF1 MYH11 ISYNA1 LGALS1 PRSS23 SELENOP SFRP2 CCN5 VCAN SULF1 RGS5 ADAMTS1 CYP1B1 CRYAB CLU RARRES1 TNFAIP2 CCL2 TPM2 UAP1 TIMP1 MYLK IGFBP3 MMP2 ACTA2 ANGPTL2 YIF1A ITGB1 ITGA11 DUSP1 IGFBP5 LOXL2 ADAMTS4 ASPN OLFML2A JUNB CPM MFAP4 SPON2 THBS2 LUM EFEMP1 ADIRF COL5A1 FHL2 ID3 MCAM MGST3 KLF4 PIM1 C1R LOXL1 CTHRC1 CRABP2 DPT CPE PLAU TIMP3 RGS16 TPM1 SERPINE1 CST3 NDRG2 CXCL12 LMNA HTRA3 COL3A1 MORF4L2 ADAM12 SLC40A1 CAVIN3 FIBIN ICAM1 C1S CAV1 THY1 GPC3 GREM1 FRZB PDLIM4 TNFRSF12A FOSB UBA2 TGFBI CD248 ITGA5 CCN2 OGN COL8A1 COL6A2 DCN COL6A1 CFD CALM2 NDUFS4 GJA4 SAT1 SFRP4 ELN MAP1B TINAGL1 MEF2C STEAP1 POSTN NR4A3 SPARCL1 CRIP2 RARRES2 IER3 GUCY1B1 TAGLN ANTXR1 GFPT2 KCNE4 PTP4A3 ADH1B FAM13C TMEM119 MGP CXCL2 PLAUR INHBA EMP1 A2M ANGPTL4 CCDC80 NFKBIA IGF1 CSRP2 FILIP1 COL1A1 APOLD1
Column: Table2.xlsx-Supplementary_data_2_-_CAF_subt-marker

Paper: PMC11742944
